Paper: PMC7779541
Source: Rummagene, which extracts columns of genes from supplementary tables. Genes are given as human symbols even where the study used another organism, and not in the table's order.

Column: main.nxml--Hub-TF
Caption: that had been highly connected. By calculating the degree centrality, we identified several hub-TFs (**Table 1**)  The top six hub-TFsEP300MYCHDAC2CEBPARELASP1
Genes (6): RELA SP1 CEBPA EP300 MYC HDAC2
